Paper: PMC10747201
Gene lists read by software from the paper's tables and supplementary files (Rummagene). Names were converted to human gene symbols, whatever the organism studied; row order is not kept.

Column: pharmaceutics-15-02732.nxml--Unnamed_0
Caption: the members of CYP superfamily are the most common in the reference [53]. In **Table 5**  Protein levels of CYP enzymes and the major drug transporting ABC and SLC proteins in human jejunumMedian (Min–Max)CYP3A4CYP27A1CYP4F2CYP2S1CYP2C9CYP3A5CYP20A1CYP2C18CYP4F12CYP2D6; CYP2D7CYP2J2CYP1A1CYP2C19TAP2 (ABCB3)TAP1 (ABCB2)ABCB1ABCG2ABCC3ABCC2ABCC4SLC15A1SLC16A1SLC19A3SLC29A1SLC51ASLC51BSLCO2B1
Genes (24): ABCB1 ABCC2 ABCC3 ABCC4 ABCG2 CYP1A1 CYP20A1 CYP27A1 CYP2C18 CYP2C19 CYP2C9 CYP2J2 CYP2S1 CYP3A4 CYP3A5 CYP4F12 CYP4F2 SLC15A1 SLC16A1 SLC19A3 SLC29A1 SLC51A SLC51B SLCO2B1
